Source: Rummagene, which extracts columns of genes from supplementary tables. Genes are given as human symbols even where the study used another organism, and not in the table's order.

Genes (6): CD274, PDCD1LG2, TNFRSF4, HAVCR2, IDO1, ICOSLG
Column: 13058_2023_1710_MOESM2_ESM.docx-0-Immune_markers_expression; 13058_2023_Article_1710.nxml--Immune_marker_expressions
Caption: During the median follow-up period of 10**2**  Additional file 2. Table S2. Prognostic role of the expression of each immune marker in both tumor and immune cells

Paper: PMC10625207
